Gene lists read by software from the paper's tables and supplementary files (Rummagene). Names were converted to human gene symbols, whatever the organism studied; row order is not kept.

Genes (5): FFAR2, CIDEA, GPR135, GAPDH, FFAR3
Column: 13020_2025_1237_MOESM4_ESM.docx-0-Gene

Paper: PMC12536533
